Paper: PMC5883888
Gene lists read by software from the paper's tables and supplementary files (Rummagene). Names were converted to human gene symbols, whatever the organism studied; row order is not kept.

Column: 12861_2018_Article_168.nxml--Gene_symbol
Caption: (hen and quail) and sample types (tissue and in vitro) is presented in Table **3**  Expression of the oviduct, epithelial, and progenitor markers in oviduct tissue and cultured oviduct epithelial cells in hen and quailCell culturebESR1+KRT5CD44ND
Genes (8): CD44, ESR1, KRT14, KRT5, LGR5, NANOG, OCLN, SOX9
